Paper: PMC8648434
Gene lists read by software from the paper's tables and supplementary files (Rummagene). Names were converted to human gene symbols, whatever the organism studied; row order is not kept.

Column: dp1104a144.nxml--Target; dp1104a144.pdf-1-Target
Caption: on the pathogenesis of AD introduce new therapeutic approaches almost daily as summarized in **Table 1**  Overview of Biologicals Approved or Tested for Atopic Dermatitis TreatmentIL-4/IL-13IL-13IL-31OX40TSLPIL-22
Genes (5): TNFRSF4, IL13, IL31, TSLP, IL22
